Paper: PMC10950807
Gene lists read by software from the paper's tables and supplementary files (Rummagene). Names were converted to human gene symbols, whatever the organism studied; row order is not kept.

Column: main.nxml-Table_2-Target
Genes (13): AR CACNA2D1 EGFR KDR LDHB LPL PDGFRB PIK3CD PSMB2 RRM1 TNF TUBB3 VEGFA

Column: main.nxml-Table_3-Target
Genes (22): ALOX5 AR BTK CA12 CDK4 DGAT2 EDNRA EGFR HCAR2 HCAR3 HMGCR KCNJ8 KDR NFKB1 NNMT PDGFRA PDGFRB PIK3CG SCN8A SCNN1A SYK TYR
